Source: Rummagene, which extracts columns of genes from supplementary tables. Genes are given as human symbols even where the study used another organism, and not in the table's order.

Genes (2196): ZNF714, LMNTD1, NUP50, MYO19, PC, CCDC198, UBASH3B, DHRS12, SYTL3, OSMR, CST6, GJB2, PLCG2, PLA2G4E, GLYCTK, PROC, CD93, ENOSF1, RRM2, LIPK, EPS8L1, SPTSSB, PTBP1, LCE6A, ZNF85, RPS11, ZNF492, SIGLEC15, IGFL3, FIBIN, KLRD1, MORN2, BCL2L11, MMP7, USP13, TONSL, FOSL1, ATP8A2, CPAP, SUSD5, KCNJ4, LAMC2, RAD51, NCAPD3, SEMA5B, SPRY1, RNF223, CBFB, ASPHD2, POU2AF3, SPOCD1, CARMIL2, CNPY4, RGS17, NUP205, ABCA12, CSTF2, CENPM, CIP2A, FUT3, ATP6V0A4, HLA-DRB1, CD200, CKAP2, STRIP2, VAMP5, TP63, KCNN4, C11orf91, MAPKAPK3, SAPCD2, PCSK7, FGF10, FXYD6, CGB3, CYP1A1, SORL1, PASK, PCMTD1, PSMD1, ATP2C2, H2BC12, BEND3, CLCNKB, NOS1, CFHR1, SPC25, PCCB, NUPR1, ETS2, METTL24, H3C13, SERPIND1, COQ3, CDSN, TMEM40, DRC11, GIMAP2, TCERG1L, CD96, PPARGC1B, CCDC80, KIF4A, SLC35F3, CCDC102B, NUP107, DEPDC1B, MUCL1, EREG, GPAM, ZBTB44, HLA-E, DIO2, KIF15, WDR31, NDRG1, OVCH1, CFAP300, SH2D5, GUF1, KLK8, MTHFD1, PRELP, ESAM, PBRM1, H1-3, C3orf52, CD80, EIF4E3, TPM3, RASAL1, TMC6, MAP3K9, GABARAPL1, PIEZO1, RAET1L, SACK1B, LACC1, NOP56, SLCO2A1, THOP1, POTEJ, ITM2B, PIMREG, HAUS5, ECM2, KIF23, MPHOSPH9, MXRA8, SMAP2, CDC25B, CNIH3, ARSI, RINT1, ADH1B, SLF1, HASPIN, SKA1, BLM, MSN, PRSS22, DUSP7, CCDC18, RGS11, CACFD1, SQLE, SELENOI, ANXA13, HAS2, CDCA3, SERPINB13, DEPDC1, H2AZ1, CHAF1A, FAM180A, EXOSC10, SERPINA1, ITIH5, PLCH1, MR1, MYBL1, PPP2R2B, ZNF483, PPP2R3A, KRT16, UBE2C, XKR9, THOC3, TTC22, NUP88, SYTL5, FAT4, RHEBL1, TMEM51, SATB1, C21orf58, CCDC148, CD14, DDX39A, DLGAP5, RARRES2, SERPINB3, ABTB3, FLG, GAS6, RNF44, NCAPH2, TMTC1, CFAP20DC, RYBP, DLX2, ARHGAP11A, HMGCS1, RBMX, CRY2, RBP1, PARD3B, SEC63, LHX8, PDE11A, SUMF1, RBL1, MCM8, E2F8, EIF2AK4, SBSPON, CCT2, S100A14, KDR, SLIT3, TGFA, CXCL8, DCBLD2, DKK2, KPNA2, ESM1, S100A2, ZC3H10, ZIC1, RNF157, MCM5, TOMM7, CSMD2, HOXD11, CCND1, FDPS, GBX2, TMEM140, CGA, C1orf115, TUBB, STK26, RPL41, ELAPOR2, P3H2, DSC3, CHRD, CD99L2, LTK, PPP1R3F, PRPH, PANK1, EFR3B, ACBD7, MSRA, TM2D1, MFAP2, SLC44A4, VSTM4, C2orf76, FANCA, CALML5, COTL1, ARC, KLK14, NFASC, NTN5, DSC2, SYNPO, DAPP1, DPF1, ANXA10, WNT4, GPR3, AWAT2, SYT12, PPIL6, UST, SFMBT2, CCNA2, HAUS6, CENPP, NRAS, MORN3, SLC1A7, SERPINB4, MYO5B, SPRR4, PTPRN, RBM43, KRT6C, ANKRD22, PEBP4, SRL, MYO5C, COL15A1, ZNF425, SLITRK5, MTMR2, SANBR, PTCH1, LYRM9, TRIM55, PPP1R14B, WNK2, TRIM28, CCDC138, PTTG1, CWH43, DIAPH1, ZGRF1, IQGAP3, TRAIP, RASEF, PSAPL1, NDP, RGS22, IFTAP, AARD, CPB1, DHCR24, SMO, H4C9, INMT, BUB1B, PDGFC, CDC25C, ARHGAP18, ULBP3, HEBP1, FAM241A, RELT, EXPH5, ACLY, NOCT, DRD1, C8orf34, PROM2, H2BC9, FAIM2, LCE2A, CRYGS, TRIM7, GCAT, ACTL6A, TOMM34, POLD2, TAGLN3, CADM3, CGB5, SACK1A, SERPINB9, IRX4, IL36G, ZHX2, H2AC14, IFIT2, NEBL, TK1, PIM1, ETFRF1, CKAP5, MOK, UBAC2, LRP5, ACKR1, TENT5C, KIFC3, TMEM8B, CDCA8, PEX5, HCN1, HEATR3, PSAP, ACTR3, RGMA, ZCCHC24, ELOVL3, MND1, B4GALNT1, MMP16, ETNK2, SPNS1, PPP2R2C, CSE1L, DCLRE1B, HOXC10, IFNGR1, TEX10, SIX2, PDE1B, DIAPH3, SLC17A9, BUB1, MAF, ESRP1, IFIT1, DEFB1, HEXA, NT5DC2, SDR16C5, H3C8, TRAP1, LAMA3, KRT15, CTSV, MAOA, HS3ST2, ABCE1, PCSK5, MYCBP2, COX7C, PYGL, XPO1, BIRC2, CCNJL, OPN4, SHISA2, IL17RE, LIN54, HEPHL1, INCENP, EDNRB, DTYMK, CIT, CORO2B, CTNNA2, RGS5, EVPL, SWAP70, RGS7BP, HSD11B1L, LPXN, CCDC15, RPL22L1, PPFIA3, COL22A1, LRP10, LDAF1, JCAD, SBSN, MCM2, MKX, TLE2, SP7, KNTC1, ST6GAL2, EPCAM, NTSR1, FHL5, SPDL1, FBXO44, HPCAL1, YWHAQ, H1-6, IFITM2, COL17A1, DGKG, SLC5A8, CCDC68, TMPRSS13, GAS1, SLC48A1, NUF2, CEP128, BIK, RBM3, H2BC8, AIFM2, RPS27, KLK5, PRICKLE1, SKA2, CEP126, IL21R, RGN, RAB29, PRKDC, H2BC3, KIFBP, ARMC6, DNAJC9, FGFBP1, TYRO3, TMPRSS2, ITGA10, TCP1, RANBP1, KCND3, GPRIN1, CEACAM5, EEF1A2, PAICS, CYTIP, DUSP5, TSPAN5, ZNF724, TACSTD2, NEFM, TNNC2, C20orf144, FSCN2, VIT, PFKP, RMI2, TUBA1B, ZSCAN31, IFITM1, TOPBP1, CYP4F3, SMOC1, VRK2, POLQ, TMEM205, SFN, TDP1, CCL2, RAB11FIP2, PRKAR2A, SLC2A10, RAB3B, SACK1C, INSIG2, HERC3, TMEM132E, DAPK1, EZH2, HPDL, ACBD4, MYPN, SELPLG, CYS1, ARHGDIB, ACAT2, C1orf167, DSN1, FCGRT, PLAAT4, SCNN1B, G2E3, ATF4, RNASEH2A, IKBIP, FKBP5, LRRCC1, GALE, C1GALT1C1, IL10RB, KLK11, NUTM2D, HES2, SYT16, STIM2, FANCD2, C1QTNF2, SETBP1, SLC24A2, CALB2, PCOLCE2, SLC6A14, TP53I11, BOP1, CAV1, ITPKA, KCNK15, DLAT, CLDN7, TMEM156, FANCG, C2CD2, TLCD2, PIGW, LRRC38, CEACAM6, RFX8, ESPL1, ABTB1, IDI1, FAM86B1, CSF1R, PTK6, UAP1L1, MAB21L1, ZDHHC14, RECQL4, SPRY4, USP31, KLHL24, ADGRL1, SORD, FRMD6, TOM1, CCNE2, SCN3A, GJB5, SGIP1, SAMD5, MPDU1, ERICH2, MLKL, PMAIP1, SAE1, HCAR3, IL12A, TRIP13, CHTF18, PTK2B, ECH1, MMP9, ISCU, LIMD1, COL26A1, LARGE2, SPHK1, PPP1R9A, LRRC4, MAN1C1, TNFAIP2, LY6K, CAPNS2, BUB3, PLSCR4, KPNA4, RELN, ABCG2, GNA15, TRMU, SLC22A23, SRSF1, PSRC1, JDP2, SNRPA, CAMK2A, PCSK2, TMEM131, COL6A6, IL36RN, PLAUR, TMEM129, GTSE1, ESRP2, SYF2, CDC45, NNMT, FCRLB, SLC6A11, IL20RB, MT2A, RGS7, DEAF1, GOT2, KRTAP4-12, RPS10, C1S, NOTUM, PRC1, TMEM59, FBXO6, BTG2, FMOD, CRB3, RUMY1, CS, DONSON, CTPS1, INSYN2B, LRRC45, IFI6, TCEA2, SLC29A4, RAC3, LAMB3, FOXF1, SPRR2D, ZBED3, GPC3, UBA6, TMEM201, CEP72, TIMP2, TMEM233, TNS4, NCAPD2, ARHGEF39, DDIAS, PUS7, BICDL1, NME5, OIP5, GPR19, KIF24, XPO4, ADPRM, PLCB3, DNAAF11, SLC7A7, MGARP, TRA2B, LY6D, CYP4F11, MYO15B, COL16A1, FIGNL1, CGB8, ZDHHC23, H2AC13, SFR1, RAD54L, ARPC1B, CLDN4, SPTBN5, SHTN1, SMPD4, RPP40, LAPTM4A, SRM, GRHL3, AMTN, FH, GNPNAT1, HYAL1, CLN6, TBXAS1, STMN2, IGSF10, TIMELESS, SURF1, PDGFRB, OSBP2, C6orf141, TRAPPC6A, SACS, ADGRF4, ERCC6, WASF1, CAMK4, TM2D3, PLEKHG6, PLP2, PRIM2, DNAH7, INA, CBX7, PTGES, APBA1, PDCD1LG2, PAK1, CCND3, ZFP36L1, KRTAP2-3, PHF19, SSR3, CKS2, KRT17, PLXDC2, SPMIP5, NUDT8, B3GNT8, IFNLR1, C3AR1, DHRS11, ABHD8, BARX2, FLVCR1, FOXO4, CNGA3, WFDC2, PLEKHB2, UHRF1, CCDC74A, POLR3G, H2BC7, RTTN, H3C10, JPT1, PRPS2, PRSS12, RPL39L, SAMD11, WDHD1, ANO1, MACC1, B3GNT3, RTL9, RAD18, RNF13, UCP2, SYNGR1, ADM, OXCT1, KCNT2, CDKN1C, DYNC2LI1, SUV39H1, ACKR2, FIRRM, BAALC, PI3, C16orf86, KLRG2, GYG2, NEK2, APOL6, BRCA2, CYP4F22, ENO4, TJP3, TNFRSF1A, CDC25A, CPNE7, OSR2, DARS2, CBLC, FASN, CENPN, CCSER1, ASRGL1, SFRP1, ATRIP, TROAP, C1R, PLEKHM3, SH2B3, EPAS1, RFC3, TOMM40, NOP58, TNFAIP3, RSU1, PIGBOS1, CREG2, REXO5, SPAG5, TMEM106A, ING4, PLAC9, THBD, TNFSF18, CCL11, LRRC7, CRYBG1, DTX4, CDK15, SERPINB5, CCL8, DSCAM, CCDC170, B4GAT1, TFPI2, SIRT3, CA11, OVOL1, ADHFE1, LPAR5, FXYD3, OMD, CYP39A1, RNGTT, PEAK1, SERPING1, C2, ISG20, DCHS2, SHOX, PRKN, RDH12, CFD, MYBL2, KNSTRN, NDC1, CSPG4, MMP12, MCM4, KDF1, ZNF726, PNLIPRP3, SLC39A1, GALNT13, ADAT2, PHLDA3, ANG, EFNB1, CD200R1, RAC2, LRP8, GPR65, KRT75, MVD, PRLR, THY1, ARRDC4, NAALADL1, ALYREF, TMEM176B, PKP3, GLCE, CFAP52, RAB27B, H4C8, CENPF, IL1RN, RRM1, CLIP4, FMO2, MCHR1, MIF4GD, MYH1, HARS1, SUCNR1, LETM2, EPHB1, HTR2A, PAG1, PUS7L, SGTB, STEAP3, PDCD11, NAA15, GJB6, CDKN1A, HAUS8, JHY, LIPT1, RHCG, S100B, MAP2K5, H2AC16, SPTB, AMD1, XKRX, RHBDL3, PRSS27, OCIAD2, WDFY2, REEP4, SAC3D1, TOB1, CDH24, SLC2A6, AZGP1, CDKN2D, APOLD1, NCEH1, SPART, JAG2, C1orf116, PDZK1, LATS2, PALM, KNL1, CCNB1, ABCA8, WNT10A, RHOD, JPT2, SPRR2E, LRRC8C, OR51E1, SPTBN2, BDH1, C12orf56, CEP55, DPF3, LRP2, YPEL3, FDFT1, FBXL16, MYLK2, NSMCE4A, FAM241B, INHBB, CD74, SLC6A2, PSD4, DSG1, POC1A, SUV39H2, CDCA4, TUBG1, AMIGO1, CPLANE2, PLK4, TMPRSS11E, SLC37A2, INSYN1, KBTBD8, DNASE2, MYB, IGFBP4, LYPD6B, SLC46A3, ADGRG1, CENPE, SYT13, CALM1, MAP1LC3C, H2BC17, PIEZO2, LUZP2, SFXN2, CARD18, SYK, CDCP1, PRSS8, LRRC23, CPSF3, FAM89A, DBF4, FEN1, SLC25A22, PLCZ1, NCAPG2, H2BC15, MELK, H2BC18, PAPPA, MAB21L4, GLRX3, LGALS7, PKP1, H2AC15, MCOLN2, IL1A, CRELD1, ARHGAP40, MPPED2, MYH8, HROB, EHBP1, ACOT11, MMP1, TRAF1, SIPA1L3, NASP, PLEKHB1, B3GALT4, KREMEN2, RGS4, CHEK1, ST8SIA2, YPEL2, COL8A2, MAPT, CPQ, PCDHAC2, TCHHL1, APELA, SCLT1, HHIP, HLA-DRB5, CD70, LBR, ALDH3B2, POU2F3, CYP27B1, CALML3, H2BC21, PFDN5, WRAP53, SH3TC2, KIF18A, CLEC1A, NCLN, COPB1, WWC1, CASP2, TTF2, DGKI, SELE, DLX3, ABRACL, BRCA1, FBXO5, SOX11, ACSS1, TRIL, SKOR1, ERBB2, ZSWIM4, H2AC25, BAIAP2L2, KIF17, INSR, DHFR, RNF150, FRMD3, APLF, AK8, CNTRL, INTS7, SRSF5, SKA3, ATP8B4, LRR1, SYCP2, TMPRSS4, STK24, KRT6A, KIF2C, MYBBP1A, PUM3, SCEL, FNDC1, LGR5, PCDHA7, IL1B, MACROD2, MIS18BP1, DCK, NCBP1, PITRM1, SFPQ, TIPE1, PLEKHN1, H1-5, VRK1, SYNJ2, USP1, H3C12, BCL2L12, DLL4, GAS2L3, TJP2, LMNB1, HSPH1, EME1, H3C7, CYP3A5, MYL10, GPC4, CLN5, SMC1A, CNMD, DDAH2, MVK, SMC4, ORAI3, BZW2, REXO1, H4C1, PKN3, H2AC8, PMP2, EHD4, NRGN, GPR17, PPIL1, ST8SIA5, CALB1, RFC5, SSRP1, HTR7, POTEE, CKMT1B, SCFD2, CORO1A, SLC9A2, PNMA3, LRRN2, GINS2, LZTS1, ELAVL2, PCDH15, EFNA1, MUC15, DSC1, KRT81, HSBP1L1, APOL3, AURKA, RFWD3, SEMA3B, TSPAN8, CAPN6, ADGRD1, FOXO1, PHOSPHO1, C8orf58, PEG10, IRS2, IL15RA, ARSJ, IL6, IGFBP5, RNF175, NDC80, EXO1, NCAM2, NOD1, LIG1, JAK3, GPX2, KDELR3, TEDC1, SLC12A7, DMC1, IL11RA, SMURF2, SERPINA9, XRCC2, CDO1, ERI1, ITGB2, LURAP1L, TMEM150A, TRPM3, HOXB7, ITGA3, PHLDA2, SLC25A10, DOCK2, GNG7, LMNB2, GJA4, PHOSPHO2, PCDHB9, FABP5, HEYL, CDC6, LRWD1, LHFPL6, NUP58, TFCP2L1, RARS1, BORCS7, CSF1, SCD, MYO7B, CENPL, KCNJ12, CRCT1, SLC40A1, FMO1, TP53INP1, PCDHB2, SOSTDC1, GRHL2, ARFGEF3, MYH14, FAM20B, LCE3D, ELOVL7, KIF18B, PCDHGC5, MCM7, RPS6KA4, PPIP5K2, TFDP1, H4C2, NPM3, RORC, NQO1, SLC35F1, LAYN, WFDC5, WDR77, AOX1, TCF7, TICRR, MGAT3, KY, TUBB4B, DKC1, COL4A4, VGLL3, ORC6, LRRC43, MASTL, CREG1, FSCN1, SFRP4, CLSPN, VGF, NSD2, MCM3, GBP5, HEY2, RAB3D, SGO2, KIF20B, H3C11, PLA2G5, NMNAT3, SMIM19, CDKN3, PFAS, MPP4, KIF14, TAFA2, KATNAL1, COMMD6, FCRLA, PLCXD1, DSG3, H2AC21, HSD17B8, ZBED2, GJB4, MLLT11, NETO2, UBE2T, TM4SF20, CDCA7, VAMP8, ABCA10, PLBD2, CIMAP1B, THNSL2, DOK7, SPACDR, ADGRF1, H3-5, POLR2F, COL4A3, RET, PLA2G2A, ITGA11, KRTAP1-5, BAZ1A, MSTN, STARD4, H4C4, GPAT3, HMGCR, MIS18A, GEN1, DAZAP1, GLIPR1, SNAP25, OBSL1, CCDC34, FBLN5, ZNF704, PODXL, CENPI, AUNIP, RFC2, PDK4, CHRDL2, MTBP, ABCA9, ILF2, CFAP418, MAD2L1, ZPR1, ANLN, RUVBL2, HOOK1, PRDM6, RRAS, KRTDAP, LCP1, ADISSP, KRT14, NUP85, DHX9, SLC25A32, EGF, SEC14L2, ADH4, RRAGB, DEF6, FBXO43, TRIM24, MPP3, C1RL, VSIR, ELANE, PRXL2B, AGR2, TUSC2, SMTN, MLPH, TCF19, SIM2, LPAR3, KLHL29, LIN9, STMN1, AGMAT, PLA1A, NET1, H3C6, PRR15L, MXD3, PRIM1, C1QL4, MATCAP1, BORA, SACK1F, MACROH2A1, TRIM36, TMPO, EDN2, MMP10, HNRNPM, ZWILCH, MYL3, ADAM19, EAPP, CFH, DCC, CX3CR1, CPEB1, CENPX, ATAD3A, DNMT3B, CAVIN4, CFAP221, PITPNM3, ARHGAP22, NAP1L4, E2F2, SLCO1A2, BARD1, CXXC4, DMXL2, CDC20, SNX33, CABP4, STIL, DOP1B, CCDC121, CDC7, ACSBG2, EIF4EBP3, WNT5B, SCARA3, CD22, ANO9, HOXB9, CEP152, RANGAP1, CXADR, MMP3, SLC20A1, EPHX3, NEK5, CCDC69, TUBA4A, CENPO, LEP, DERL3, ADAM23, CSTF3, PCYT2, PTX4, KANK4, PLK1, CHAC2, CCNB2, C9orf40, TEDC2, PLD3, C4orf46, PPAT, SOX15, NRIP3, AQP3, KRT5, E2F7, MPP1, FAM110B, ABL2, CD163L1, ITGA2, RASA1, NALF2, LLGL2, CLASP2, LRRC59, GPR75, CDT1, GLYATL2, TTPA, UBE2L6, GGH, CLDN8, CKAP2L, MAP6, GABRA5, DPYS, FAM161A, KLC3, FAM111B, LGALS7B, TMEM98, TLCD3B, TSPAN3, IFI35, LAMB2, BEND7, HNRNPH1, ANKDD1A, MYO10, CYB561A3, HSD3B1, H2BC5, PSMC3IP, ZNF93, ANKRD37, NEURL1B, LIPG, TPRG1, GZMK, ODAD2, PLXNA2, GPR108, EXOSC9, CACNG4, DOCK10, CCDC88A, PPT1, GAL, UBE2B, BCS1L, CYB5A, PODN, NECTIN4, SRPK1, FGF7, QTGAL, DHX58, ASPM, MYCBPAP, GMNN, MYEOV, CALCOCO1, GJB3, NEIL3, CYFIP2, TRIM22, COL12A1, HEXIM1, SPTLC2, TREML4, COL13A1, CENPK, TCIRG1, LAMA2, SGPP2, SYTL1, POLE, PAX3, ANP32E, PIK3IP1, ECT2, TTL, TIPARP, AP1M2, PRADC1, HLA-DRA, HOXD10, H2AC12, ADTRP, NAA25, PNPLA3, CRYBG2, HMMR, VTCN1, KRT6B, PHLDA1, RIMS2, TPX2, FREM3, DNMT1, SELENOP, GTSF1, KIAA0586, TRNP1, LMCD1, SULF2, TPT1, TCF7L2, MEGF6, SIRT4, ABLIM3, ITGB6, WWOX, CFAP119, WIF1, TMEM185A, WIPF3, MMS22L, SHC2, THEMIS, IL15, KLK10, SLC39A8, MYO5A, MYBPH, RNFT2, H2BC4, AREG, HMGB2, CEP170, CYSLTR2, MICA, RIMS1, CEP85, NES, H2BC10, VIM, GPD2, TSPAN9, ABHD3, RPAP3, SCARA5, A2ML1, NUP155, C18orf54, ADAM8, RPS6KA1, BST2, RANBP3L, XYLB, KIF1A, TMEM158, SMC2, TBC1D1, LYPD1, ITGB8, LIMCH1, ZNF695, S100A7, CEP57L1, RFC4, BSPRY, NCR3LG1, CHRNA5, ATP6V1C2, WNT7B, CEP83, ARHGEF16, PIK3C2G, SF3B3, KIF26A, ACOT7, PNMA8B, VPS37D, CLTC, ATP8B1, H6PD, GINS3, H3C1, ST14, SHCBP1, WDR62, MYH10, FANCB, FOXM1, MCM6, MTHFR, FTH1, TBX2, SPINT1, FGF5, CPE, HJURP, DYNLRB2, ATAD2, NUP210, MSH2, CYB5D2, NUP35, SLC15A1, RUMY4, RUMY3, CD302, BMP6, NPTX1, CDCA5, AKR1B10, PXN, ARL14EP, INAVA, GJC1, FERMT1, ORMDL3, NRG2, NAPG, MMAB, TCERG1, ASB9, TINCR, IFI44L, GSPT1, ODF2, NHERF1, PIPOX, PA2G4, ADAMTS16, SPRR1A, SEC14L5, CDK5R1, PBXIP1, BMP3, KIF22, PI4K2B, DNAI4, PGP, CPAMD8, FAM111A, HMGB3, H2BC14, ARHGAP28, CCK, FSIP1, S100A9, H2BC13, CCNF, DOCK5, GDPD5, SLC25A5, ASIC2, ZNF835, GPR87, CTSF, APCDD1L, KIF11, CD55, DBF4B, FBN1, SMS, PARPBP, SLPI, RNF152, PKMYT1, H3C4, PCDHGC4, SRSF2, RIPK4, POF1B, ODAPH, CHRNA9, DNA2, OTUD1, CCT8, CCRL2, RPP25, RAB25, SEMA7A, IVL, S100A7A, RHOBTB1, GALNT3, ARID5B, PAFAH1B3, H1-1, PNP, MET, THBS2, DSG4, LYPD3, PAQR4, DRAXIN, ADH5, DNAJC22, SLC5A1, IL20RA, CENPA, ZNF730, FJX1, SERPINA5, ACKR3, RACGAP1, LHFPL3, CIMAP3, ACP5, CST3, NUDT15, HAP1, CCT6A, EBF4, FANCM, BRIP1, CPNE5, DACH2, GSAP, RPL31, LSR, ATP12A, TMEM216, TOP2A, ZNF185, PMP22, DOK6, CDC42BPG, LY75, PABIR2, GAB2, CENPU, TEX264, SACK1D, GPR137C, FOXA1, LEPROT, SSX2IP, DCSTAMP, DTL, SMAGP, CCDC190, LOC122539214, LSM4, CCIN, ADRA2A, NSG1, PLCH2, CYP4V2, ETV4, ETV7, RNF103, NBN, WBP1L, PRR11, TACR1, CCNE1, GAA, EPHB2, TOR4A, GPR132, TARBP1, MPZL2, MTFR2, ELOVL6, HBEGF, TLX2, ACVR2A, XDH, BTLA, PDSS1, NIPAL1, GSDMA, FGL2, ZW10, XKR4, DDX11, ANKRD24, SH3BGRL3, POLD1, MFSD2A, LCN2, TF, PCNA, MYL5, DIPK1A, GSTCD, POLA2, HCAR2, APOL1, IRF6, DCAF13, MKI67, USP10, DRP2, HNRNPAB, CCDC150, GJA3, NUCB1, NBEA, NFIB, DMGDH, MCM10, TTK, USP7, NELL2, VGLL1, RNF39, NUP188, PODNL1, H2AC4, ITGBL1, TLDC2, NEMP1, ATAD5, NFYB, KCNB1, TICAM2, CHAF1B, NDE1, TCAF1, RUMY2, NIN, CATSPER1, ADARB1, H4C13, EDN1, LIPH, HLA-DOA, GABRQ, CGAS, SPINK6, B4GALNT2, DRAP1, FUT2, TMEM176A, PLP1, HOXD12, SLC6A6, FKBP9, RIBC2, IFITM3, H2AC11, IL18R1, RAD51AP1, FIBCD1, MEGF8, LAMTOR4, POLE2, CBX5, FBXO32, CNOT12, ITGB4, C3, ABHD11, DDIT3, TUBB3, NOX4, ASS1, RNF43, RIC3, BIRC5, CDK2, LYNX1, RELCH, PLS1, H3C14, PARP1, KIAA1549L, NEGR1, ZNF219, RTN4R, PALD1, ACSL4, ARHGAP33, BBC3, KLK7, HNMT, S100A8, TMSB15A, CERS3, GPAT2, TYRP1, NUP93, HMGA2, RAD54B, KLF17, GLIPR1L2, MSH5, RNASE7, STAG3, GALNT9, TSPAN13, DUSP22, IQGAP1, PLEK2, NEK9, PGRMC2, CCNA1, XRCC3, APOBEC3B, ARL6IP1, BNIPL, GINS1, CCT4, WDR76, ZNF367, GGT6, TMEM221, PPP1CA, FMO4, GNPTG, NUP62, SECTM1, ADAMTS13, POP1, MARCHF2, UAP1, TEX9, SAAL1, FAH, PLEKHG4B, GABRP, NCCRP1, STIP1, CCL13, NSUN2, CD9, RDH10, CENPW, RARA, NRCAM, CTIF, ZNF90, POLA1, SLC19A1, CDCA2, CENPQ, RHOV, EHF, COL7A1, AURKB, HSPA4, TIPIN, IGFL1, HMGA1, PSKH1, PEX11A, TELO2, REEP1, NUDT10, RPS6KA2, NAV2, CYBRD1, ERI2, SLC28A3, GLYATL1, SH3PXD2A, FMN2, TEX15, PLPPR4, FARSB, MZT1, PGLYRP4, JAM2, BRINP1, NCAPH, RIN1, GRIP1, EPN3, AIF1L, DHRS7B, ATP6V1G3, TMEM17, CD44, SLC34A2, CD274, ZWINT, ENPP1, SLC35E4, OPRL1, NUP43, THPO, TMEM97, CIDEA, H2AX, SLC15A3, TMEM229B, UBE2S, LAD1, ADCY8, SH2D3A, SLF2, CHMP4C, GREB1L, HELLS, CLIC3, ANKRD18B, SCG2, HOXD13, NATD1, SPNS2, PDC, SLX4, SLC2A5, GPSM2, BMAL2, GABARAP, THRA, TMEM132B, FABP4, CNIH2, ACP7, LBH, TMEM45B, CENPH, GINM1, PCLAF, SERPINB2, TM4SF1, METTL25B, SGO1, ADGRG7, ADH1C, RAD1, ITPRID2, KIF20A, CD40, H2BC6, NOTCH1, OS9, SCUBE3, KPRP, RPS19, NCAPG, AGPAT5, TXNIP, ICAM1, UHMK1, PBK, PTH1R, SLC39A2, BRI3BP, FRYL, RPS6KL1, LAMB4, ZNF362, TPPP, EBP, PSMD2, SPSB1, F2RL3, CDK1, FBXO36, HTR1B, ZNF396, SLC4A8, MTCL3, HLTF, ORC1, ZNF750, CNN2, SPRR1B, RBM14, SLC7A2, UCN2, ADAMTS5, SPC24, GLIS2, TYMS, C5orf34, CLYBL, KLK13, ARHGAP20, CCT5, S100P, MTMR6, KLK6, TSHR, C6orf15, DEGS2, FANCI, ATOH8, CAVIN2, MALL, ATAD3B, SH3KBP1, CACNB4, H2BC11, PGM2, HSPD1, CYP2S1, H2AC7, KIFC1, ASF1B, GK, FANCC, TUBA1C, TRIM29, NRM, GSC, ANXA8, NLRX1, E2F1, TACC3, CSF2, GINS4, GABARAPL2, NUSAP1, SPIN4, SHMT1, SLC8B1, CAMSAP3, ERCC6L, SHC4, HYLS1, AK5, KRT23, COL21A1, ESCO2, ELF3, RCSD1, IGF2, CAPRIN1, SPINK5, PLAAT3
Column: 6918797.f1.xlsx-EDGER_biotype_8EOADv_16CTRL-GeneID
Caption: Table 1: analysis of differentially expressed genes (DEGs) of six familial early-onset Alzheimer's disease patients with PSEN1 mutations versus sixteen neuropsychological healthy age- and sex-matched controls. RNA was isolated from established fibroblast cell lines and sequenced as described in Materials and Methods. DGE analysis performed by edgeR software revealed 2654 DEGs (“EDGER_biotype 8EOADv.16CTRL”_excel sheet), 21 DEGs exclusive for the KLF14 network (“KLF14_edger_biotype”_excel sheet), and 21 DEGs unique for the TRIM59 network (“TRIM59_edger_biotype”_excel sheet), and analysis performed with Cufflinks revealed 571 transcription starting sites (“TSS”_excel sheet), 23 promoters (“PROMOTERS”_excel sheet), 22 splicing (“SPLICING”_excel sheet), and 231 isoforms (“ISOFORMS”_excel sheet)  Click here for additional data file

Paper: PMC5904768 (part 1 of 3)
